Paper: PMC3723335
Gene lists read by software from the paper's tables and supplementary files (Rummagene). Names were converted to human gene symbols, whatever the organism studied; row order is not kept.

Column: v1.xml-Table_1-Gene_probe
Genes (37): CDKN1B, RASSF1, PTEN, TP73, CADM1, TSC2, MLH3, VHL, DAPK1, TNFRSF1A, BRCA1, TIMP3, PAH, CREM, CDK6, BCL2, BRCA2, ESR1, CDKN2B, MLH1, PRKN, GSTP1, APC, ATM, CTNNB1, CDH1, RARB, CASP8, FHIT, CASR, CHFR, CD44, CDH13, HIC1, CDKN2A, CD27, KLK3
